Paper: PMC3565968
Source: Rummagene, which extracts columns of genes from supplementary tables. Genes are given as human symbols even where the study used another organism, and not in the table's order.

Column: pone.0055722.s004.xlsx-signal_transducer_activity-LPHN2
Caption: of peptidases, and bindings of growth-factors, cell adhesion-molecules, and carbohydrates to name a few (**Table S4**)  Gominer annotation of glycoproteins uniquely identified in our results than those obtained from the global characterization of the transcriptome and proteome. (XLSX)  Click here for additional data file
Genes (46): SEMA3E, CMKLR1, SEMA4D, MRC2, NECTIN1, CELSR2, EPHA1, NTRK2, ATRN, TNFSF11, ERAP1, COLEC12, TYRO3, DPP4, ROR2, ROBO4, ITGA11, ITGA1, CSF2RA, TRPV1, HYAL2, TSPAN6, FGFRL1, TEK, ADGRL2, EGFR, BST2, TULP1, PLXNB1, ITPR1, ITGA9, PLAUR, ADGRG1, PTPRJ, ENG, NPC1, P2RX7, CALCR, LOXL2, CRLF1, ABCA1, P2RX4, PROCR, LRP4, IGF1R, SEMA4B

Column: pone.0055722.s004.xlsx-binding-CSF2RA
Genes (81): GBA1, ERAP1, LRP4, SEMA4D, LAMA4, NPC1, CSF1, PTPRG, ENG, TM9SF3, PXDN, TNFSF11, ALCAM, IGF1R, GLA, NTRK2, ITPR1, CSF2RA, ATP1B1, L1CAM, ATRN, FREM2, CELSR2, PLAUR, NAGA, BST1, SCUBE3, FGFRL1, NECTIN1, TDRD6, CDH2, BST2, TANC2, CPD, NT5E, XIRP2, TLL1, ADAM10, MRC2, TULP1, THY1, EGFR, CD38, CACNA2D1, TYRO3, EPHA1, BMP1, CDH13, CD276, PCDH1, CADM1, P2RX7, LTBP1, TRPV1, ITGA1, COLEC12, ABCA1, NPTN, NCSTN, CRLF1, TEK, PLXNB1, LOXL2, P2RX4, ADGRL2, SIRPA, DPP4, STIM1, SYNGAP1, MEGF8, ACP2, EFNB1, SUMF1, ROR2, PROCR, CALCR, FSIP2, ADCY8, XPNPEP2, ROBO4, FKBP10

Column: pone.0055722.s004.xlsx-regulation_of_signal_pathway-EGFR
Genes (23): ITGA1, P2RX4, L1CAM, THY1, IGF1R, TEK, CDH2, P2RX7, LRP4, FGFRL1, ROR2, TSPAN6, NPTN, SYNGAP1, PLXNB1, EGFR, CDH13, SLC7A3, TNFSF11, CSF1, ENG, TCTN1, BST2

Column: pone.0055722.s004.xlsx-extracellular_region-SMPDL3B
Genes (29): ST14, FREM2, ATRN, CSF1, PXDN, LTBP1, CDH13, LOXL2, ENG, ABCA1, TCTN1, ERAP1, NAPSA, DPP4, TNFSF11, PLAUR, PROM1, SCUBE3, GGT1, PTPRG, GLA, DPP7, BMP1, LAMA4, SMPDL3B, TULP1, CRLF1, SEMA3E, TLL1

Column: pone.0055722.s004.xlsx-BP-TULP1
Genes (131): PTPRG, ROBO4, TSPAN6, TMEM132A, CALCR, PROM2, IGSF3, XPNPEP2, SYPL1, GLA, PTPRJ, ATP1B3, NCSTN, ATRN, PCDHGB7, ADGRG1, ITGA9, PLXNB1, ALCAM, ADAM10, EGFR, NAGA, THY1, COLEC12, ST14, HYAL2, P2RX4, FAM234A, PROM1, SMPDL3B, BMP1, TYRO3, BST2, GBA1, LTBP1, ITGA1, VSIG8, PGAP1, EPHA1, SEMA4D, NPTN, LOXL2, FGFRL1, NAPSA, DPP4, VASN, SLC19A2, SEMA4B, SLC15A1, P2RX7, PCDHGA6, NPC1, PXDN, CASD1, FREM2, LRP4, CDH2, DCHS1, CADM1, ROR2, TMEM106B, SCUBE3, ATP1B2, CD276, ADGRL2, ITPR1, PROCR, NTRK2, NT5E, BST1, PCDHGC3, IGF1R, CELSR2, L1CAM, ATP1B1, CPD, TDRD6, TCTN1, DPP6, ERAP1, PIGT, SUMF1, THEM5, SIRPA, PCDHGA10, NECTIN1, ADGRF5, TANC2, CERCAM, TRPV1, CSF1, TNFSF11, XIRP2, TM9SF3, TMED9, PLPP2, TULP1, SLC5A9, ITGA11, CMKLR1, TM2D3, CDCP1, TSGA10, FSIP2, STIM1, CD38, TEK, SLC7A3, CACNA2D1, SYNGAP1, PCDH1, EFNB1, ENG, PCDHGB5, FKBP10, ABCA1, LAMA4, CDH13, PLAUR, GM2A, SLC39A6, TACSTD2, MRC2, TLL1, GGT1, FAT2, CD151, SEMA3E, DPP7, ADCY8, ACP2

Column: pone.0055722.s004.xlsx-MF-EPHA1
Genes (127): LAMA4, ADGRF5, CSF1, ADCY8, TULP1, ACP2, FAT2, PLPP2, LOXL2, CALCR, CD38, CDH13, ROR2, PROM2, GGT1, XIRP2, DPP7, ABCA1, VSIG8, NT5E, PLAUR, CASD1, PTPRJ, TM2D3, TANC2, NPC1, PIGT, DPP4, ATP1B3, CD276, TACSTD2, TMEM106B, THY1, SYPL1, SEMA3E, BST2, SIRPA, NTRK2, SCUBE3, TYRO3, PGAP1, GM2A, TSPAN6, EFNB1, ADGRL2, VASN, TMED9, NPTN, LRP4, MEGF8, CDCP1, TSGA10, ATP1B1, L1CAM, CACNA2D1, SLC7A3, THEM5, ENG, DCHS1, NAPSA, GLA, PROCR, P2RX4, CPD, PROM1, TRPV1, CRLF1, SLC39A6, NECTIN1, PCDH1, SYNGAP1, TNFSF11, SLC5A9, HYAL2, GBA1, SEMA4B, PXDN, COLEC12, CELSR2, TM9SF3, SLC19A2, SMPDL3B, STIM1, CSF2RA, SUMF1, ADGRG1, PLXNB1, P2RX7, BMP1, SLC15A1, FGFRL1, XPNPEP2, ADAM10, FSIP2, FKBP10, ATRN, SEMA4D, ROBO4, EPHA1, CADM1, TLL1, NCSTN, LTBP1, BST1, ITPR1, ITGA9, FREM2, DPP6, IGSF3, IGF1R, ATP1B2, CDH2, NAGA, EGFR, ITGA1, CERCAM, ST14, ERAP1, MRC2, CMKLR1, TEK, FAM234A, ALCAM, PTPRG, ITGA11, TDRD6, TCTN1

Column: pone.0055722.s004.xlsx-CC-TYRO3
Genes (137): DPP6, CMKLR1, BMP1, P2RX7, MRC2, CDH2, SUMF1, PLAUR, NCSTN, ATP1B1, PLXNB1, FAT2, P2RX4, ACP2, TRPV1, SYNGAP1, FREM2, ABCA1, GBA1, CSF1, TNFSF11, TMED9, TMEM106B, TSGA10, EPHA1, ITGA9, ATP1B2, PCDH1, DPP7, SLC5A9, CRLF1, TDRD6, MEGF8, CD38, PCDHGA11, NPTN, SYPL1, PCDHGB5, LAMA4, NAGA, TMEM132A, ENG, PXDN, PCDHGA6, TEK, ITGA1, THEM5, PLPP2, TYRO3, LOXL2, ITPR1, CSF2RA, IGSF3, CACNA2D1, PIGT, FGFRL1, GM2A, ATP1B3, TM2D3, SIRPA, SCUBE3, FKBP10, ADGRL2, SEMA4B, CD276, PROM1, PROCR, ERAP1, SLC39A6, SLC19A2, SLC7A3, CDH13, PCDHGB7, TSPAN6, XPNPEP2, DCHS1, ROR2, L1CAM, EGFR, BST1, PTPRG, CELSR2, NPC1, GGT1, CPD, VASN, ALCAM, HYAL2, EFNB1, SEMA3E, ADGRG1, PCDHGA10, TPBG, FSIP2, THY1, ADGRF5, BST2, TACSTD2, ITGA11, TM9SF3, SMPDL3B, TANC2, CADM1, COLEC12, STIM1, XIRP2, CD151, CALCR, ROBO4, VSIG8, PROM2, CDCP1, LTBP1, PGAP1, ADCY8, PCDHGC3, TULP1, NTRK2, ADAM10, DPP4, SLC15A1, LRP4, ST14, FAM234A, SEMA4D, PTPRJ, NAPSA, TEX101, TCTN1, NECTIN1, CERCAM, NT5E, TLL1, CASD1, GLA, IGF1R, ATRN
